Paper: PMC11176628
Gene lists read by software from the paper's tables and supplementary files (Rummagene). Names were converted to human gene symbols, whatever the organism studied; row order is not kept.

Column: mmc7.pdf-2-Unnamed_0
Genes (36): ABCG1, ABCC11, ABCC9, ABCC5, ABCC12, ABCA13, ABCB7, ABCA10, ABCG4, ABCB6, ABCC2, ABCD1, ABCB8, ABCC10, ABCA12, ABCC3, ABCG8, ABCC1, ABCB5, ABCE1, TAP1, ABCB10, ABCB9, CFTR, ABCC6, ABCF1, ABCD3, ABCF2, ABCD4, ABCB4, ABCB11, ABCG5, ABCC8, ABCD2, TAP2, ABCG2

Column: mmc7.pdf-2-Unnamed_1
Genes (33): ABCA13, ABCF2, ABCB6, ABCB5, ABCB8, ABCD1, ABCB7, ABCC11, ABCC5, ABCG4, ABCC10, ABCD2, ABCA10, ABCB1, ABCC3, ABCB4, ABCD3, ABCG8, ABCC12, ABCC2, ABCG5, ABCC1, ABCG2, ABCC6, TAP2, ABCB10, ABCG1, ABCB9, ABCC8, ABCE1, ABCF1, ABCD4, ABCA12
